Paper: PMC8967901
Source: Rummagene, which extracts columns of genes from supplementary tables. Genes are given as human symbols even where the study used another organism, and not in the table's order.

Column: 41598_2022_9259_MOESM2_ESM.xlsx-Table_S1_Proteins-KEY_Dark_Gray_no_interactors_Light_gray_lipid_interactors_only
Caption: 5 lipids and 9 classes of transmembrane binding partners (referred to as cargo)20,21 (Tables **S1**)  Supplementary Tables
Genes (117): AAK1 ACTB ACTG1 ACTR2 ACTR3 AGFG1 AMPH AP2A1 AP2A2 AP2B1 AP2M1 AP2S1 ARPC1A ARPC2 ARPC3 ARPC4 ARPC5L ARRB1 ARRB2 BIN1 BMP2K BST2 CAPZA2 CAPZB CD3G CD4 CD74 CFL1 CLTA CLTB CLTC CLTCL1 CORO1A CORO2B CORO6 CORO7 CTTN DAB2 DBNL DNAJC6 DNM1 DNM2 DNM3 DVL2 DYRK1A EGFR EPN1 EPN2 EPN3 EPS15 EPS15L1 EPS8 F2R F2RL1 FCHO1 FCHO2 FNBP1 FNBP1L FURIN GABRG2 GAK GPRC5A HIP1 HIP1R HSPA8 INPPL1 ITGB1 ITGB2 ITSN1 ITSN2 KCNJ4 LAMP1 LDLR LDLRAP1 LRP1 LRP2 M6PR MYO1E MYO1F MYO6 NECAP1 NECAP2 NUMB OCRL P2RX4 PACSIN2 PI4KA PICALM PIP5K1C SCARB2 SCNN1A SCYL2 SELP SGIP1 SH3BP4 SH3GL1 SH3GL2 SH3GL3 SH3KBP1 SNAP91 SNX9 STON1 STON2 SYNJ1 SYNJ2 SYT1 TFRC TGOLN2 TNK2 TRIP10 VAMP2 VAMP3 VAMP4 VAMP7 VAMP8 WAS WASL

Column: 41598_2022_9259_MOESM2_ESM.xlsx-Table_S1_Proteins-Unnamed_5
Caption: 5 lipids and 9 classes of transmembrane binding partners (referred to as cargo)20,21 (Tables **S1**)  Supplementary Tables
Genes (83): AAK1 ACTB ACTG1 AGFG1 AMPH AP2A1 AP2A2 AP2B1 AP2M1 AP2S1 ARPC2 ARPC3 ARPC4 ARRB1 ARRB2 BIN1 BMP2K BST2 CAPZB CD3G CD4 CLTCL1 CORO6 CORO7 CTTN DAB2 DBNL DNAJC6 DNM2 DVL2 DYRK1A EGFR EPN1 EPN2 EPN3 EPS15 EPS15L1 EPS8 FCHO1 FCHO2 FNBP1 FURIN GAK GNB1 GPRC5A HIP1 HIP1R HSPA8 INPPL1 ITSN1 ITSN2 KCNJ4 LAMP1 LDLRAP1 LRP1 LRP2 MYO1E MYO1F MYO6 NUMB OCRL P2RX4 SCYL2 SGIP1 SH3BP4 SH3KBP1 SNAP91 SNX9 STON1 STON2 SYNJ1 SYNJ2 SYT1 TFRC TNK2 TRIP10 VAMP2 VAMP3 VAMP4 VAMP7 VAMP8 WAS WASL

Column: 41598_2022_9259_MOESM2_ESM.xlsx-Table_S2_Domains-ISOFORM_SPECIFIC
Caption: 5 lipids and 9 classes of transmembrane binding partners (referred to as cargo)20,21 (Tables **S1**)  Supplementary Tables
Genes (82): AAK1 ACTB ACTG1 ACTR2 ACTR3 AGFG1 AMPH AP2A1 AP2A2 AP2B1 AP2M1 AP2S1 ARPC1A ARPC2 ARPC3 ARPC4 ARPC5L ARRB1 ARRB2 BIN1 BMP2K CAPZA2 CAPZB CFL1 CLTA CLTB CLTC CLTCL1 CORO1A CORO6 CORO7 CTTN DAB2 DBNL DNAJC6 DNM1 DNM2 DNM3 DYRK1A EPN1 EPN2 EPN3 EPS15 EPS15L1 EPS8 FCHO1 FCHO2 FNBP1 FNBP1L GAK HIP1 HIP1R HSPA8 INPPL1 ITSN1 ITSN2 LDLRAP1 MYO1E MYO6 NECAP1 NECAP2 NUMB OCRL PACSIN2 PI4KA PICALM PIP5K1C SGIP1 SH3BP4 SH3GL1 SH3GL2 SH3GL3 SH3KBP1 SNAP91 SNX9 STON2 SYNJ1 SYNJ2 TNK2 TRIP10 WAS WASL

Column: 41598_2022_9259_MOESM2_ESM.xlsx-Table_S3_IIN-Unnamed_1
Caption: 5 lipids and 9 classes of transmembrane binding partners (referred to as cargo)20,21 (Tables **S1**)  Supplementary Tables
Genes (79): AAK1 ACTB ACTG1 ACTR2 ACTR3 AGFG1 AMPH AP2A1 AP2A2 AP2B1 AP2M1 AP2S1 ARPC1A ARPC2 ARPC3 ARPC4 ARPC5L ARRB1 ARRB2 BIN1 BMP2K CAPZA2 CAPZB CFL1 CLTA CLTB CLTC CLTCL1 CORO1A CORO7 CTTN DAB2 DBNL DNAJC6 DNM1 DNM2 DNM3 DYRK1A EPN1 EPN2 EPN3 EPS15 EPS15L1 EPS8 FCHO1 FCHO2 FNBP1 FNBP1L GAK HIP1 HIP1R HSPA8 INPPL1 ITSN1 ITSN2 LDLRAP1 MYO1E MYO6 NECAP1 NUMB OCRL PACSIN2 PI4KA PICALM PIP5K1C SGIP1 SH3BP4 SH3GL1 SH3GL2 SH3GL3 SH3KBP1 SNAP91 SNX9 STON2 SYNJ1 SYNJ2 TNK2 TRIP10 WAS

Column: 41598_2022_9259_MOESM2_ESM.xlsx-Table_S3_IIN-Unnamed_2
Caption: 5 lipids and 9 classes of transmembrane binding partners (referred to as cargo)20,21 (Tables **S1**)  Supplementary Tables
Genes (81): AAK1 ACTB ACTG1 ACTR2 ACTR3 AMPH AP2A1 AP2A2 AP2B1 AP2M1 AP2S1 ARPC1A ARPC2 ARPC3 ARPC4 ARPC5L ARRB1 ARRB2 BIN1 BMP2K CAPZA2 CAPZB CFL1 CLTA CLTB CLTC CLTCL1 CORO1A CORO6 CORO7 CTTN DAB2 DBNL DNAJC6 DNM1 DNM2 DNM3 DYRK1A EPN1 EPN2 EPN3 EPS15 EPS15L1 EPS8 FCHO1 FCHO2 FNBP1 FNBP1L GAK HIP1 HIP1R HSPA8 INPPL1 ITSN1 ITSN2 LDLRAP1 MYO1E MYO6 NECAP1 NECAP2 NUMB OCRL PACSIN2 PICALM PIP5K1C SCYL2 SGIP1 SH3BP4 SH3GL1 SH3GL2 SH3GL3 SH3KBP1 SNAP91 SNX9 STON2 SYNJ1 SYNJ2 TNK2 TRIP10 WAS WASL
